Paper: PMC9481280
Gene lists read by software from the paper's tables and supplementary files (Rummagene). Names were converted to human gene symbols, whatever the organism studied; row order is not kept.

Column: cmar-14-2691.nxml--Gene_Marker
Caption: also analyzed the correlation between CSTF2 expression and immune cell markers. As shown in **Table 3**  Correlation Analysis of CSTF2 with Immune Cell Markers in the TIMER DatabasePDCD1(PD-1)CTLA4LAG3HAVCR2(TIM3)GZMBBTLACD244(SLAMF4)CD274(PD-L1)CD96IDO1KDRPDCD1LG2(PD-L2)TGFBR1TIGITCD3ECD3GCD28CD2CD8ACD8BCD4CD40LG(CD40L)CXCR4TBX21STAT4STAT1IFNGTNFSTAT6STAT5AGATA3CCR8BCL6IL-21STAT3IL17AFOXP3STAT5BTGFB1IL2RA(CD25)CD19CD79ACD86(B7-2)CSF1RCCL2CD68IL10IRF5PTGS2NOS2ARG2CD163VSIG4MS4A4AMRC1CEACAM8ITGAMCCR7MPOCD32(FCGR2A)FCGR3A(CD16)NCAM1(CD56)KIR2DL1KIR2DL3KIR2DL4KIR3DL1KIR3DL2KIR2DS4HLA-DRAHLA-DPA1CD1CNRP1ITGAXTHBD
Genes (62): KIR2DS4, CD4, MPO, GATA3, KIR2DL3, TGFB1, TBX21, THBD, IFNG, IRF5, TIGIT, STAT3, MRC1, CD28, CD68, ITGAM, CD96, KIR2DL4, NOS2, CCR8, STAT5B, KIR2DL1, CD1C, CCL2, CCR7, CXCR4, STAT1, STAT4, BCL6, CEACAM8, CD2, IDO1, CTLA4, LAG3, MS4A4A, CD163, IL10, STAT5A, PTGS2, CD19, CD3E, CD8A, HLA-DRA, FOXP3, KDR, TNF, KIR3DL1, ARG2, NRP1, HLA-DPA1, CD3G, KIR3DL2, BTLA, CD79A, CSF1R, IL17A, GZMB, TGFBR1, VSIG4, STAT6, ITGAX, CD8B
